Gene lists read by software from the paper's tables and supplementary files (Rummagene). Names were converted to human gene symbols, whatever the organism studied; row order is not kept.

Genes (9): ADAMTS4 ATP8B1 CTNNB1 GAPDH HSPB6 PPP2R2A ROBO1 RRBP1 SLC22A15
Column: Table1.DOCX-0-Genes

Paper: PMC11494888
